Source: Rummagene, which extracts columns of genes from supplementary tables. Genes are given as human symbols even where the study used another organism, and not in the table's order.

Genes (46): ALDOA ATG14 BCS1L CDC37 CINP EMC6 IARS2 INTS1 LAGE3 MRPL24 MRPL34 MRPS18A MRPS25 NDUFA13 NDUFA8 NDUFC2 NDUFS2 NDUFS8 NELFCD NFRKB OXA1L PFDN2 PHB1 POLR2A POLR2F POLR2J POLR2L PPP2R1A PRMT1 RNF31 RPL8 RPS2 SF3A2 SHARPIN SMARCA4 SUPT5H TAF6 TFPT THRA TIMM22 TONSL TOP3A TUFM USP5 VPS25 VPS28
Column: jitc-2020-001819.nxml--Dual_immune_resistance_regulators
Caption: (inflamed tumors) in comparison to those with poor lymphocyte infiltration (non-inflamed tumors) (figure 2A, **table 1**)  List of dual regulators (left) and cytotoxicity regulators (right) identified by the screens under two different types of selection pressureGeneBIRC5CENPMCHMP3CUL1GPN2GPN3GTF2A2IKBKBIKBKGMAP3K7MED14MED20MED28MED31MED4MED8NEDD8OSGEPPABPN1PISDPOLR2CPOLR3BPRC1RBCK1RELARIPK1RPP14SIL1STRAPSUPT16HTAB1UBA3VMP1WDR1CAPZBCFLAR

Genes (36): BIRC5 CAPZB CENPM CFLAR CHMP3 CUL1 GPN2 GPN3 GTF2A2 IKBKB IKBKG MAP3K7 MED14 MED20 MED28 MED31 MED4 MED8 NEDD8 OSGEP PABPN1 PISD POLR2C POLR3B PRC1 RBCK1 RELA RIPK1 RPP14 SIL1 STRAP SUPT16H TAB1 UBA3 VMP1 WDR1
Column: jitc-2020-001819.nxml--Unnamed_3

Paper: PMC7887353
